Source: Rummagene, which extracts columns of genes from supplementary tables. Genes are given as human symbols even where the study used another organism, and not in the table's order.

Genes (50): ABCC4, ADCY10, ADRA2C, AFG2A, AMER1, BMP3, CACNA1C, CCDC88C, CCR2, CCR5, CDH2, CEL, CHD5, COA7, COL12A1, CSMD3, CSRNP3, CYLC1, DRD2, FAM151A, FEM1B, GRID1, HDAC8, HIPK2, JPH2, KRT40, LMAN1, LRRC8D, MAB21L1, MAST2, MED13L, MPLKIP, MROH5, MTUS2, MYOF, PRDM2, PSMD3, PTGR1, QTRT2, RP1, SCNN1B, SERTM2, SOX3, SQSTM1, SRGAP3, SUOX, TBPL2, TMEM132D, ZNF609, ZNF680
Column: 41467_2019_11962_MOESM4_ESM.xlsx-Comprehensive_off-target_site_a-Unnamed_2
Caption: elements and Indel rates could not be assigned to specific loci in this group (**Supplementary Data file**)  Supplementary Data 1

Genes (5): CCR5, GRID1, SUOX, TBPL2, ZNF609
Column: 41467_2019_Article_11962.nxml--Closest_gene
Caption: Data file. For the remaining 62 genomic locations, sites were deemed true off-targets if: (**1**)  Summary of off-target sites (OT’s) above level of detection (>0.1%)WT2CCR5GRID1SUOXTBPL2ZNF609

Paper: PMC6731271
